Paper: PMC10318981
Source: Rummagene, which extracts columns of genes from supplementary tables. Genes are given as human symbols even where the study used another organism, and not in the table's order.

Column: pnas.2217423120.sd01.xlsx-LNA-DNA-i1-2-Unnamed_16; pnas.2217423120.sd01.xlsx-LNA-RNA-i1-1-Unnamed_16
Caption: Dataset S01 (XLSX)  Click here for additional data file
Genes (7): ASMTL GON4L FER1L5 RIMS2 TBL1X ROCK2 ZDHHC17

Column: pnas.2217423120.sd01.xlsx-LNA-DNA-i8-1-Unnamed_16
Caption: Dataset S01 (XLSX)  Click here for additional data file
Genes (15): APC WSCD2 CAB39L FYB1 KIF16B BANK1 RGSL1 ROBO2 NSD3 RRM2B ME2 FRG1 DMD CREB3L2 CCDC178

Column: pnas.2217423120.sd01.xlsx-LNA-DNA-i8-2-Unnamed_16; pnas.2217423120.sd01.xlsx-LNA-RNA-i8-1-Unnamed_16
Caption: Dataset S01 (XLSX)  Click here for additional data file
Genes (137): OR2L13 FRG1 ADGRV1 CREB3L2 CRIPTO STAM2 SPAG17 CDH12 PRKG1 TBCK HORMAD2 RCAN2 RAB3C PPFIA2 ANKRD36C AUH USP4 GORASP2 NSD3 TMEFF2 RBL2 DSP MIB1 SIRT1 DCLK2 CFAP210 UVRAG RRM2B FRMPD4 FNDC3B STK39 METAP2 FRS2 TPK1 PPARGC1A CLCN4 DCC PKP2 TMC1 YWHAQ COL12A1 EGF NEO1 NAV2 AXDND1 PSEN1 LRRIQ4 RNPS1 STXBP4 AGO2 ANKRD36 CADM2 DCUN1D1 AKAP7 EPC1 RAD21 CNTNAP2 IL1RAPL2 TVP23B RANBP17 CCDC178 ZRANB3 RHBDD1 HS6ST3 SOX5 PRKN ADGRB3 SPAG16 RGSL1 CPA6 CDH8 ME2 HIBADH HSPA4 LINGO2 DOCK1 COL4A5 GOLGA4 AGMO ATP11B MMS22L SPAG11A POLE2 GPC5 CREBL2 FHOD3 UMAD1 CENPC APC SPAG11B TMEM135 CRYBG3 ROBO1 HPGD CACNA1A DTNA PHKA1 KLHL32 ST6GALNAC3 DMD WSCD2 CSMD1 BANK1 CAB39L YEATS4 DOCK9 ADCY5 DNAH11 NBEA PPP1R12B MEMO1 SPOCK3 ERP44 TRPV1 PKN2 ELOVL4 ABL2 SMCHD1 ROBO2 TXNDC16 NAA50 N4BP1 ERBB4 CSNK2A2IP OPCML WT1 NTRK2 KIF16B COBL PPP1R1C MRPL50 ALCAM FYB1 NDST4 CWC22 CFAP47 NFYC

Column: pnas.2217423120.sd01.xlsx-LNA-DNA-i8-2-Unnamed_18; pnas.2217423120.sd01.xlsx-LNA-RNA-i8-1-Unnamed_18
Caption: Dataset S01 (XLSX)  Click here for additional data file
Genes (63): ADGRV1 FYB1 COL4A5 CDH12 PKP2 MMS22L CWC22 RBL2 YEATS4 CRIPTO SOX5 CRYBG3 RAD21 CFAP47 FNDC3B STXBP4 DOCK9 SBF2 CDH8 CAB39L NAV2 STAM2 ELOVL4 PPP1R1C NBEA N4BP1 PRKN ERP44 BANK1 SPOCK3 GORASP2 CNTNAP2 KLHL32 NDST4 AXDND1 CPA6 SPAG17 ADCY5 HORMAD2 FRMPD4 WT1 YWHAQ ABL2 KIF16B DMD COBL PKN2 TXNDC16 MIB1 HS6ST3 HSPA4 MEMO1 HIBADH ST6GALNAC3 ROBO2 DCC PTGR1 FRG1 CCDC178 IL1RAPL2 AUH TMEFF2 LINGO2

Column: pnas.2217423120.sd01.xlsx-LNA-RNA-i1-2-Unnamed_16
Caption: Dataset S01 (XLSX)  Click here for additional data file
Genes (13): LRRN4 NUP93 SP140 ARRDC3 PHF21A MVB12B PKNOX2 GRAMD4 NR3C2 ERC2 NLGN1 MEGF9 MAST4

Column: pnas.2217423120.sd01.xlsx-LNA-RNA-i1-2-Unnamed_18
Caption: Dataset S01 (XLSX)  Click here for additional data file
Genes (10): GRAMD4 NLGN1 PKNOX2 ERC2 NR3C2 MAST4 NUP93 ARRDC3 SP140 PHF21A

Column: pnas.2217423120.sd01.xlsx-LNA-RNA-i1-3-Unnamed_16
Caption: Dataset S01 (XLSX)  Click here for additional data file
Genes (38): CSTF1 CMTM2 TINAG ZC4H2 LYPLAL1 COX7B2 SEMA3A BST1 PTPRD RNF180 NCKAP1L LIMCH1 HHIP FAM135B MACROD2 TENM1 CIT XRN2 TFDP2 OXNAD1 PRKG1 LRRC4C DENND5A SHISA6 PSME3 FRMD4B ALDH1A2 APP C2CD3 HPSE2 TRPM3 BCKDHB PHEX TMPRSS2 RBFOX1 EXOC2 USP51 PCDH15

Column: pnas.2217423120.sd01.xlsx-LNA-RNA-i1-3-Unnamed_18
Caption: Dataset S01 (XLSX)  Click here for additional data file
Genes (22): SHISA6 RNF180 MACROD2 HPSE2 LRRC4C CMTM2 COX7B2 BST1 XRN2 PCDH15 HHIP NCKAP1L WEE2 CSTF1 PTPRD CIT ZC4H2 TFDP2 TENM1 PSME3 RBFOX1 FRMD4B

Column: pnas.2217423120.sd01.xlsx-LNA-RNA-i8-2-Unnamed_16
Caption: Dataset S01 (XLSX)  Click here for additional data file
Genes (253): PPARGC1A C1GALT1 PARP8 VRK2 LAMC1 ITFG1 ARHGAP12 CAMTA1 NRXN3 NCOA6 NEK10 GPHN CFAP299 SCYL2 ARGLU1 NTRK2 IDE MYO5B RUVBL2 NBEA RASAL2 CNTN5 COL23A1 SESTD1 KLHL3 SLC9B1 USP9Y ANKRD30A RALYL IL1RAPL1 DACH1 RELN FOXO1 PLAC1 FAP SPAG5 ZFP82 POLA1 CDC73 CCDC60 ZFHX4 TADA2A SVEP1 PDS5A NOX5 SIAH3 ADGB PRKG1 SCN11A SLC35F1 RBPJ WDR11 PRKAA1 SPOPL CDH18 LAMP5 FCHO2 DPP10 SLC38A4 TBCK BTBD10 DNAH11 EFNA5 CTNNA2 KIF5C CADPS DGLUCY VEPH1 ANKRD30B FNIP1 ALK BRAF UFL1 GPM6A NEK5 AFP FAM13A PPP1R9A NKAIN2 GRIA2 NHS GPC5 FBXO28 MARCHF1 GALK2 NCOR1 NUP155 KDM4A SPIDR CYTH3 NHEJ1 REPS1 OSER1 DIAPH2 BBS9 ZNF490 TMEM260 CDK14 GPR158 ADGRB3 ADAMTSL1 KRT27 RALGAPA2 DMD RPIA FAM149A BABAM2 PRIMPOL COPS4 POLD3 COL11A1 TBX18 TSNARE1 RTCB CFAP54 CSPP1 HRH1 TRIP11 INPP4B MTBP HYCC2 POLK REC114 NELL1 PPP3CA DOCK8 SEC24D UNC13C HCN1 NRXN1 MCM10 FAF1 EXOC4 IL7 MEGF10 UTRN CACNA1E DNAI7 SERPINB6 DACH2 MYO6 QTMAN RIN2 SQOR GRM1 ASTN2 RHOBTB1 EYS SHC3 PCDH15 RTN4 MAPK1IP1L ANTXR2 ZDHHC17 MAGI2 MACROD2 ARL9 SLC1A4 VPS13B KIF27 DTD1 PITPNC1 EPHB1 KCNAB1 MRPS28 USP3 LUZP2 NOL4 SDK1 SPAG16 MYT1L SPRR1A NTM PIKFYVE TMCO1 HS6ST3 EYA2 ARMC2 PTN RNF128 RPA1 MIB1 TRPC4 MKLN1 THSD7B ZCCHC7 C8orf34 AOX1 ME2 CPD PPHLN1 PCDH19 NALF1 CCSER2 ROBO1 SPG7 LRCH1 DPY19L2 NBPF19 CCSER1 SOS1 COG6 LINGO2 CSMD1 FAM89A KIF21A KIFAP3 SEMA3D AGPS CLCA2 HBS1L TRIM27 AOAH PJA2 LRP1B SEMA5A HECW1 TMEM14A OPA1 SCAF8 CCNY NUDT12 CFAP91 ZNF454 NKAIN3 ARHGEF28 NUP160 FHIT MITF CDIN1 SLC8A1 CSMD3 LRMDA TAFA2 ZNF14 CWC27 RB1 BACH2 INVS HEATR6 C9orf153 F5 PCLO TSHR SUGCT EIF2D CRYBB1 SCAPER TUSC3 GALNT3 FBN1 LSAMP NTN1

Column: pnas.2217423120.sd01.xlsx-LNA-RNA-i8-2-Unnamed_18
Caption: Dataset S01 (XLSX)  Click here for additional data file
Genes (117): ARHGEF28 CLCA2 PPHLN1 NTM RCAN2 EPHB1 MYO6 HCN1 KIF5C ALK SQOR CDC73 HECW1 DPP10 VEPH1 SLC9B1 ZNF14 C8orf34 NTRK2 RPIA RALGAPA2 GPM6A ROBO1 AFP NEK5 HYCC2 ZCCHC7 CTNNA2 FAM13A SHC3 MARCHF1 NUDT12 NBEA UNC13C KIF27 LSAMP CRYBB1 FAM89A KCNAB1 C9orf153 SLC35F1 LUZP2 PLAC1 C1GALT1 CALHM4 RTN4 NKAIN2 MTBP NELL1 SDK1 ZFHX4 RIN2 DIAPH2 TMEM260 NKAIN3 SEMA5A CNTN5 PTN LINGO2 RBPJ MYT1L GRM1 FCHO2 GRIA2 SLC1A4 ZNF454 ADGB CSMD3 HRH1 SESTD1 DNAI7 USP9Y FAP FAM149A RUNDC3B ANTXR2 KLHL3 PRKG1 NCOR1 IDE NRXN3 SLC8A1 ARGLU1 PCDH15 KRT27 SOS1 SPAG16 VPS13B THSD7B PRIMPOL CPD COL11A1 UFL1 VRK2 DTD1 DGLUCY PPP1R9A LRMDA FHIT FOXO1 TSNARE1 TNFAIP1 PIKFYVE ZNF490 CDK14 OSER1 KIFAP3 MEGF10 HS6ST3 SCYL2 EIF2D RASAL2 CYTH3 WIPI1 TSHZ3 ZFP82 KIF21A
